Gene lists read by software from the paper's tables and supplementary files (Rummagene). Names were converted to human gene symbols, whatever the organism studied; row order is not kept.

Genes (70): ACTC1, ADAMTS1, ADIPOR1, ADIPOR2, AGRP, AKT2, BAD, BCL2, BCL2L1, BCL2L11, BECN1, BNIP3, BTG1, C1S, CASK, CASP9, CAT, CCND3, CDKN1A, CDKN1B, CEBPA, CITED2, DDB1, FADD, FASLG, FBF1, FBXO32, FOXA2, FOXD1, FOXM1, G6PC1, HMGCS1, HRAS, ID1, ID2, MYH13, NOS1, NOX4, P2RX7, P2RY12, PAX3, PCK1, PDK4, PIK3CA, PINK1, PLK3, PMAIP1, POMC, PRDX2, PRDX3, RASSF5, RUNX2, RUNX3, SEMA4B, SIRT1, SLC25A16, SMAD9, SOD2, SOD3, SPRY2, STAT1, TGFB3, TNFRSF11B, TNFSF10, TNFSF12, TNFSF13, TRIM63, TSC22D3, TXNIP, XRCC4
Column: 41467_2024_50393_MOESM4_ESM.xlsx-Fig_4A-Unnamed_1

Paper: PMC11282193
